Source: Rummagene, which extracts columns of genes from supplementary tables. Genes are given as human symbols even where the study used another organism, and not in the table's order.

Genes (1974): ZNF598, RPS27A, PPIH, HNRNPUL2, LMAN1, RAP1GDS1, RCC2, SRSF11, NUP210, CCAR2, FERMT2, GNAI3, TALDO1, UHRF1, QDPR, ZCCHC3, PBRM1, DDX27, RPL35A, FXR2, RPS23, CYP51A1, PDHA1, COLGALT1, PTCD3, PDLIM3, AP2A1, CYC1, YWHAQ, RANBP1, THOC2, PPP2CB, NUP88, NME2, SCCPDH, SORD, CTPS1, TUBB2B, PRPSAP1, ARPC3, CHMP2A, DCTPP1, CRIP2, SUB1, APEH, CAT, RPS17, NCAPH, MAGED2, LRPPRC, RPL12, SPC25, H1-10, ALDH9A1, PPIB, EPB41L2, SNX5, OGT, CFAP20, PKM, GPX4, NUDT1, MAP2, CPNE1, CDK11A, AARSD1, TSEN34, FKBP10, RPL7L1, GRHPR, YLPM1, FARSA, CNN3, RRS1, SUPT6H, CLTB, PRPF8, MKI67, UQCRFS1, KPRP, SCRN1, PDXK, NCBP2, STUB1, CBX1, DLST, CLIC1, DIMT1, NOP16, EZR, YTHDF2, KRR1, POFUT1, PFKL, LMNA, PDIA6, FHL1, PRPS1, UBE2N, OXSR1, BUB3, NASP, PSMD2, CTSD, BAX, LUC7L3, AMPD2, CDK1, GGH, PAK2, SOD2, RPS3A, GINS2, GIPC1, UTP18, TRMT1, SAR1A, MTAP, MYL6, RPL10, MRPS31, PSMD3, MRTO4, ATP6V1B2, RPL35, MFAP1, NAA10, PRKRA, PRDX3, RBM22, ACBD3, OGFR, TCOF1, HEBP1, EP300, EIF4E, KDM1A, HMOX1, DCD, SFPQ, EIF4G1, ILK, UROD, ATAD1, POLDIP2, DNAJB1, MRGBP, BKGD, LUC7L, SF3B4, RALA, REEP1, RRBP1, SNRNP40, KRT31, MRPL1, ECHDC1, GNAI2, CORO1C, NOC2L, UFL1, EPB41L3, NDRG3, INA, GULP1, MAD1L1, SLK, ARL3, AFG3L2, PGD, DEK, SSRP1, LYPLA1, COPS8, CALD1, EIF3L, YBX3, NIT2, RPA1, MRPS18A, GOLIM4, ENOPH1, SUMF2, QRICH1, VDAC3, MAPRE1, DPM1, MMS19, GPD2, PRKDC, UQCRC1, LTF, RPS10, PMVK, ARF3, AK4, HPRT1, H1-4, HNRNPAB, RTN4, PBXIP1, GOLGA3, HSD17B10, BLVRA, ADAR, YTHDF1, POLR2G, RPL4, KRT1, NOP56, SART3, TRA2A, GART, NCAPG, DLD, PNPT1, EIF3M, ATAD3A, CSRP1, CXorf49, HSPE1, RPL36AL, TPR, DDX56, HP1BP3, CTNNA1, SUGP2, ATP5F1C, PSMB1, COL3A1, NAPA, GTF3C4, SSR1, CBX5, UCHL5, RPL21, P4HA2, SLC25A5, RHOT2, PXMP2, GSTM3, CTSZ, TSR1, HGS, AIFM1, HADHB, THOC6, MTREX, STT3A, SPTBN1, PDLIM4, SMARCD1, CACNA2D1, DNAJA2, CBX3, RPS24, DDX50, PPP1R18, RAI14, STK26, ERGIC1, PRPF6, OLA1, RPRD1B, PSMA5, ZNF326, MIF, MGST3, STIP1, ATP5F1A, BDH2, RBM4, PRPF19, MRPS7, HNRNPD, EIF3E, GSN, HMGB1, UBA1, ZC3H11A, GTF2B, MOGS, EWSR1, FLG2, RIC8A, PFAS, ZC3H4, HAT1, CENPV, ERLIN2, MACF1, BLMH, TATDN1, EEF1D, ASNS, NOSIP, PRRC2C, LAMC1, LYAR, ETFB, RBM15, BAIAP2, PLS3, TUFM, AASDHPPT, HM13, WDR1, RNF20, ABHD14B, NAA15, VDAC2, MRI1, RAB1B, ARFGAP1, RPL18A, PPP1CC, RTF2, TOR1AIP1, IMP3, SERPINH1, PSPH, ACTR2, DHX9, CAPNS1, KPNB1, GFPT1, SLC25A1, API5, VAMP2, RAD23B, UBTF, RAB1A, EFHD2, RPL10A, G3BP1, MYG1, IGF2BP2, SMC4, RAB11B, GTF3C1, H3C1, TMEM43, SFXN3, RPL13, COL4A2, DDX39B, RPL22, PGLS, SNRPD2, SYNE1, CCDC88A, PCBP1, GSR, NDUFB10, GLS, FDPS, MBD3, EIF4E2, PPID, PPP3CA, RPL29, BAG2, DPP3, KRT13, DDX1, SPTAN1, BCAP31, CIRBP, SAMM50, USP7, MRPL39, CCT4, TP53RK, SNX6, MCM5, KRT14, EIF2S2, CSNK1E, RFC5, SNRPB, GATAD2A, TPD52L2, SRSF10, HSPH1, JAM3, INPPL1, RPL24, VIM, RPL23, TBCB, PUM1, NUDC, RPS15, MAN2B1, EYA3, RAB7A, HS2ST1, HDHD2, PDCD11, UBFD1, TP53, RRP7A, NCSTN, PARK7, GTPBP4, EEF1A2, HNRNPH2, EDF1, MRPS25, SNX2, IDI1, NOL11, HSPBP1, PDIA4, RPS26, NACA, COPS4, PUF60, STRBP, SMCHD1, VPS26A, PAIP1, GOT2, ELAVL1, XRCC6, TMEM33, ACAA2, ERP44, SEC24C, RPN2, MSN, CYB5R3, SCO1, RFC3, LSS, ADNP, ESD, UPF1, PRRC2A, PPP2R1A, ARL8B, PPP2R5D, XPO5, MSI2, STOML2, DDX3X, DYNC1LI1, TTC9C, ACTR3, SNRNP70, RBM12B, ALDOA, ATP6V1D, MRPS26, HSP90B1, SLC25A12, PYCR3, PTGES2, DNAJB4, ITPA, STT3B, SF3B1, NSF, PITPNB, MAD2L1, TWF2, ARF4, REXO2, HDGF, THOP1, GPS1, RAE1, PUS1, TRNT1, RAB8A, PUM3, PGRMC2, FANCI, KRI1, ADK, TRIP13, LMCD1, LARP7, APMAP, RPA2, DRAP1, H3C15, SBDS, IDE, LRRC59, RBM28, PSMD7, TECR, NOP58, FN3K, KRT17, CCT5, NOL6, FEN1, DDRGK1, BCLAF1, CDK6, GNAS, EIF3D, MRRF, PFKM, NUP155, HMOX2, PARVA, KPNA2, POGLUT3, UGGT1, ILF3, GBF1, MRPS15, SLC25A3, HSD17B4, JSRP1, ZC3HAV1L, WDR43, MEX3A, RCN1, PSMB4, MOB1B, CHAF1A, NES, CEBPZ, EEF1B2, EBNA1BP2, HSPA1B, BUD23, BLVRB, HDAC2, GLO1, LACTB2, CARHSP1, TOMM70, TSFM, GALE, COL14A1, OPA1, ARHGEF2, ECH1, PACSIN2, JUP, COPA, GPX7, CLPP, LDHB, COPS6, PURB, PPA2, YWHAH, CDC73, ADSS2, ILF2, UTP14A, HIBADH, RNPS1, RFC4, PSMB3, NGDN, RAP1B, NSFL1C, PIR, CYRIB, DNTTIP2, VARS1, ACADVL, HNRNPH3, SAP18, EIF3I, PPP4R3A, SHMT2, EIF3F, MYO6, VRK1, DYNC1I2, GIGYF2, CPSF2, OCIAD1, HK1, GNL3, CLINT1, FXR1, SKP1, SRSF1, CNP, ACAT2, TPM2, MAP2K2, HSPD1, SPAG7, PPME1, NAT10, PDHX, EIF2D, IGF2BP1, PSMA2, ANP32B, RBM27, HSPA4, CKB, CORO7, CDK5, RTCB, KIF11, TXN, NUDT15, PRKCSH, RBMXL1, PPP1CB, SMARCA1, SLC25A10, UGDH, AP2A2, SEPTIN11, PDCD6IP, NUDT16, EIF2S1, CAPN2, HCFC1, IST1, SMC1A, SNRNP200, DNAJC7, GNPDA1, PSAT1, RPL15, RPS27, CBFB, PAFAH1B2, PSME3, CLIC4, LMAN2, SEC23A, CBR1, EIF3B, MAIP1, PAXX, GCN1, CLTC, STX12, NUP62, ERLIN1, PSMD6, COPS3, PRDX2, DKC1, CDK12, POR, CRYZ, COMMD3, EIF4G2, PBK, FARSB, IDH3A, PLIN3, NHP2, CRABP2, CUL2, KRT84, PRMT3, GDI1, DDX46, CSTF1, SRSF5, LIN7C, HNRNPH1, GPHN, DNAJC10, FSCN1, HNRNPK, RAB14, LAMB1, FUBP3, PFN2, ACO1, PMM2, ATP2A2, AHCYL1, DHX15, SAFB2, NUDT16L1, DNAJB11, OSTF1, ZPR1, AKAP12, SRSF6, PPP1CA, KRT78, ESF1, GSS, RPL30, ENO2, NPEPPS, PSMG1, EHD1, CAND1, MAP7D1, NOMO3, LASP1, TMEM109, EIF3A, EIF4H, TTC4, AP2B1, DRG2, PCDH7, CSTF3, PSMC4, SRPRB, UBE2T, PSMD12, PTBP2, CYCS, COPG2, RPF2, SPCS3, GTF2F2, DRG1, GFM1, FAM120A, NAPG, PGM1, EIF3H, PMPCA, PSMB7, CIP2A, RRP36, MPDU1, MRPS2, ANXA11, FYTTD1, CCDC47, LIG1, ACTN4, RAB5C, NSA2, NPM3, SCRIB, SCFD1, RPS19, PYGM, NUTF2, AURKB, PRMT5, BIN1, OGDH, DAP3, SYNCRIP, EMC2, KRT16, HK2, UBA6, RALY, RPL3, RDX, PNO1, RPL27, ETFA, CPSF7, ECHS1, PPP6R3, PEF1, GALK1, RPRD1A, KRT6A, GOT1, MRPL9, FKBP4, RCL1, RBM10, PARP1, ALB, TIMM44, RPL7, MYH10, DIDO1, XRCC5, RNH1, DPYSL2, RRP12, PIP, ATAD2, SLC25A6, RHOA, GNB2, NEMF, NANS, PCYOX1, BRIX1, TAF15, EIF1AX, SRSF2, ACTL6A, PEBP1, CDC42, NUP35, RUVBL1, KRT3, PABPC1, HIKESHI, PGK1, EIF2S3, ACSL3, CRKL, PON2, GRB2, HADHA, IMPDH2, POGZ, CTAG1A, NDUFS1, EMC8, RPS14, PRDX6, TOMM34, VASP, ADSL, ATXN10, SNRPD3, FLII, GNL2, SNRPD1, G6PD, NAXE, AHSA1, ATP5PO, LGALS1, BAZ1B, HNRNPR, RAB21, SNX9, TRIP12, EPHX1, POLR2C, MCM6, RPS7, DHPS, NSUN2, PPIG, RPL7A, DNAJC17, SYMPK, UBE2K, SRSF9, BABAM1, DFFA, EEF1A1, POLR1C, ANP32A, CHD4, ARMCX3, CCDC6, PRMT1, MRPL19, TIAL1, RPSA, RPL13A, BRD4, DDX21, ETF1, PCNA, ACP1, SRP72, PSMA1, PLEC, RPS9, IFIT5, NUP98, IPO7, PTGES3, ZFR, GTF2E2, ATP6AP2, RTRAF, TNPO2, TOMM22, CAPN1, SIN3A, PDS5A, USP5, MAPK1, PSMB2, PMPCB, RMDN1, MACROH2A1, CSDE1, SCAMP3, NUP160, OTUB1, AHNAK, PRPF31, SND1, EIF4A1, XAB2, WBP11, ACIN1, CLPB, CAPZB, PSMC3, ENO1, PLXNB2, ZRANB2, CLTA, SEC61B, PGM2, CMPK1, ATP6V0D1, SNRPB2, KRT4, BICD2, VAPA, PTGR1, THOC1, NOP14, ALDH2, HDHD5, KRT85, RPAP3, DSG1, MRPS27, KRT73, ATXN2L, DDX42, MAGOH, NTPCR, RACK1, DAZAP1, EXOSC2, NDUFAF4, NELFCD, HIP1, DYNC1H1, RABGGTB, SSU72, GTF3C5, KRT2, CTCF, GAPDH, SMC2, HDLBP, KLHL41, TFRC, SNX3, HRNR, GDI2, ZYX, VPS4B, AGK, ELOB, TXNL1, COPS7A, FUBP1, PRPF40A, PDIA3, GAR1, CTBP2, MAGEA10, CDC5L, IDH3B, EIF5A, TARDBP, ARHGDIA, BUD31, SUCLG1, NUDT21, TCP1, RAB3GAP1, NIBAN2, NUFIP2, OAT, PSME2, TTC1, MCM4, MCM3, NAGK, KPNA3, EIF2B1, NSMCE3, THUMPD1, NCAM1, SERPINB1, RCC1, DARS1, H2AZ1, MCMBP, BCAT1, RPS20, EPS15L1, OXCT1, NOLC1, NUCLEOLIN, PSMB6, RPL34, UCHL3, TPI1, DUT, RPL18, DNM3, SRSF3, PELP1, DYNC1LI2, AAAS, SF3A1, NIFK, IK, MTA2, RBM17, CRTAP, P4HB, P3H1, SRRM1, SEC31A, NKRF, LUC7L2, KIF2A, TNPO1, MDH1, LRRC47, AP3B1, DNMT1, RBFOX2, ATIC, EIF2B4, NTMT1, PLOD1, EHD4, PPA1, HSPA14, TMPO, UCK2, EIF3J, KPNA1, PHGDH, SNRPA, MRPS23, PDCD6, TUBB3, PSMC6, RBM12, DDT, USO1, PYCR1, LMNB2, MRPL22, FOXK1, QKI, KRT9, GSTP1, XRN2, NRAS, RBM14, DHX36, LIMA1, DSTN, BZW2, AKR1B1, SURF4, LETM1, RANBP2, NCAPD2, BMS1, TUBB6, ACTN1, NUMA1, HNRNPM, DARS2, EML4, MED30, MRPL37, GINS4, RO60, RSF1, NRDC, AK1, IPO5, MYH14, RSL1D1, CDV3, USP14, KIFC1, DCTN3, PHB2, HNRNPA2B1, HIBCH, WDR12, DPH5, UMPS, PDHB, TRAPPC5, RBM25, COPZ1, PCM1, MEST, MTHFD1, NUP205, CKAP2, MAP1B, NCBP3, VAT1, TOMM40, DOCK7, NAP1L1, EFHD1, CLASP1, RPIA, APRT, PSMA6, MDC1, HSD17B12, MRPL15, TUBB4B, RALB, FLNC, SULT1A1, ABHD10, RRM1, PRPSAP2, GMPR2, H4C1, EIF6, SON, TPP2, TRMT2A, LOC102724023, GPI, STARD7, SMARCA4, SERPINB6, NAA50, SEC61A1, COL6A1, MRPL43, KLC1, METTL3, USP39, PFKP, PLPBP, SUCLG2, ADI1, IDH1, MRPL28, GTF2F1, PCBP2, MRE11, DSP, POLR2H, HSPA8, IMP4, HNRNPA3, MRPL38, PSMD11, RPS25, FKBP5, RAC1, FAF2, PSMD4, CTBP1, SOD1, MTX2, UBAP2L, DNAJC8, EIF5, VAPB, MCM2, YME1L1, TARS1, DHX30, SPART, CAP1, NCLN, LSM14B, TSN, HARS1, CHMP3, G3BP2, SSB, SH3GLB1, DAG1, ESYT1, MCAM, PRPF4, SUCLA2, EXOSC4, RHOG, UBQLN2, SRI, METAP1, ACLY, MRPL24, CLPX, PRDX5, DNM2, AIMP1, PNMA1, IRGQ, YWHAG, TUBA1C, HSDL2, AGPS, P4HA1, RANGAP1, GNB1, DNM1, CTSB, RBBP4, KDELR1, PGP, JPT2, GTF2I, BAG6, CNPY2, CAP2, BTF3, TOP1, SNW1, FKBP3, THRAP3, UQCRC2, SRRT, RPL28, PTBP3, DCTN2, GET4, CSNK1A1, CCDC124, RPL36, TRIM72, HGH1, SLC25A13, PGRMC1, H1-5, VBP1, GMPS, RARS1, PHF6, SRP68, SH3GL1, INF2, RPS11, PEPD, WARS1, LAP3, NUDCD2, ILKAP, LRPAP1, DNAJC2, RPL32, NDUFV1, DCTN1, EXOSC10, SUN2, UTP3, EIF4B, CAD, RPN1, NUP93, RNASEH2B, TSLIG3B, COPE, WDR5, TXNDC9, TRAP1, MESD, ETHE1, SLC25A11, SAE1, TRMT10C, TMED9, PPIA, SKP2, NPLOC4, PAPSS1, RBM26, NUP214, FAH, RRAS2, CAPZA1, HNRNPF, UBE2I, MANF, TXLNG, NAP1L4, TUBG1, CDKN2A, PCMT1, TMED5, EEA1, ADRM1, STAU1, PALLD, CYB5B, CCT3, CTTN, HSP90AB1, CNBP, MAT2A, TCEA1, NT5C2, TXLNA, DTYMK, RNF40, CDK5RAP3, CCAR1, SEC22B, TRIM28, SNRPC, DNAJC9, RPL26, CALR, TMX3, HTATSF1, DDX19A, MCM7, GNA13, SUPT16H, KRT6B, TXNDC5, ANXA1, TXNDC17, BOD1L1, FNBP4, SRPRA, MRPL44, CNN2, CHERP, SMARCC1, PSMD1, HUWE1, TEX10, PRPS2, MTCH2, CLNS1A, RPS18, TOP2B, TUBB2A, ANXA6, ALDH1B1, NCBP1, IPO4, ECPAS, SORT1, EIF4A3, PRPF3, VCP, LARS1, DES, DDX39A, S100A11, RPL8, RPS16, OXA1L, SMARCA5, MORF4L2, MRPL47, TJP1, CAB39, HSPB1, ANXA7, PTPN1, SPCS2, CCT7, NOC3L, FLNA, EFTUD2, PAFAH1B3, PRKAR1A, RDH11, SLIRP, CKAP5, BYSL, CELF2, THOC3, TUBB4A, RPS13, STMN1, GLUD1, ERO1A, UBAP2, COX4I1, ALDH7A1, HMGCS1, U2AF1, ACTB, MPG, BCCIP, RAD23A, CTHRC1, ACOT1, XPO7, EXOSC8, LDHA, CHORDC1, ALYREF, BCHE, SUPT5H, CPSF6, MAP1A, NOP2, TIMM50, C1QBP, GOLGA2, CSNK2B, CDK9, CDC123, TUBB, PTBP1, ANXA2, HDAC1, YWHAE, MYH9, SNU13, TPT1, CUL4A, CNOT9, SF3A2, TRMT6, NLN, MT-CO2, LONP1, TGOLN2, HNRNPL, ZC3H15, HMGB3, ATP5MF, NUF2, DDX18, COPB1, SCAF11, ST13, VPS25, CCT8, GNL1, SMNDC1, OGA, LARP4B, SDF2L1, HLA-A, IDH2, NDUFA9, SRP54, SEC13, NIPSNAP1, GLB1, MCTS1, HNRNPA1, FNTA, AHCY, ECI1, VPS29, LMNB1, FAM50A, CARS1, EXOSC6, UBE4A, RANBP3, SLX9, HSPA9, CHMP7, MSH6, EIF5B, LRRC40, HDGFL2, DAD1, CHCHD3, AARS1, ATP1B3, MYO1B, EXOSC5, FBL, STAT1, YARS1, MDH2, RBMX, PES1, TIPRL, ABCF1, GGCT, H1-0, U2AF2, TAGLN2, BAG3, PALM2AKAP2, HINT2, RTN3, ACTR1A, RFC1, BSG, TIMM23, DMD, RRP1, HSP90AA1, PPM1F, CDC37, CTNNB1, DCUN1D5, RPL14, GPX1, NDUFS2, EEF1G, MSH2, EIF3K, UBE2O, EPRS1, MTX1, NUP43, MRPL18, TUBA4A, ERC1, ABCE1, DCPS, HNRNPA0, CORO1B, UCHL1, GFUS, MTHFD1L, ARPC4, HADH, AP1G1, BZW1, PABPC4, GPX8, PRDX1, RNF114, EMC3, RAD21, FTSJ3, PYGB, APEX1, IARS2, SSBP1, FDFT1, CRMP1, SF3A3, KIF2C, KRT77, DECR1, EPDR1, RAP2B, EARS2, SEC11A, ATP6V1C1, TOR1A, KRT10, H1-2, KTN1, IARS1, MATR3, PGAM1, MARCKS, EIF4A2, PRKAR2A, ISYNA1, ATP5F1B, SPRR1B, OSGEP, NT5C3A, UBE2M, SCARB2, RPS6, PHB1, MYL12A, MDN1, NUP50, DDX17, RBP1, KRT86, SARNP, UBE2V1, WDR33, CTNNBL1, NT5DC1, PSMG2, RSU1, ATP1B1, EMG1, KPNA4, ANP32E, NDUFA10, CHMP1A, FKBP14, TYMS, ENO3, PTPA, BAZ1A, DNM1L, ASS1, GMPPA, PPP1R12A, ITGA6, CPOX, DDX5, PREP, YRDC, DIAPH1, MRPL48, DIABLO, PLCG1, HNRNPDL, RPL27A, FASTKD4, NUP107, SLC25A22, HNRNPC, HNRNPUL1, TUBA1B, DDX47, NUDT5, UGP2, NCOR1, NQO1, EIF2B5, AKAP8, FH, SPR, AIP, NIP7, PSMC5, PRKACA, PRKAG1, RRP9, TPX2, GSTM5, TMEM205, DUSP3, VCL, UBLCP1, RBBP7, TPM3, ARPC2, COPS2, DLAT, LANCL1, SET, POLR2B, TRA2B, ARCN1, CPSF1, GSTM1, HSPA4L, MTDH, RPL6, MRPS34, POP1, NUP54, PAXBP1, TSLIG3A, PSMD14, ATP1A1, SFXN1, RBM39, POLR2E, SNRPA1, CCDC134, RAB18, RPS5, PABPN1, LTA4H, PSMD8, AHSG, DBNL, KIF5B, RPS2, PGAM5, HYOU1, NME1, IGF2R, DDB1, MPST, GINS3, MYBBP1A, RPL17, TBC1D13, CFL1, PBDC1, SUMO2, RUVBL2, HELLS, ZC3H13, DHFR, PPIL1, WDR18, BOP1, ARMC6, PSMC2, DNAJA1, ERP29, FASN, PXDN, TIA1, YBX1, THYN1, NMT1, MRPL11, AK2, TLN1, CS, ATP6V1E1, SUGT1, SMC3, EDC3, MRPS35, MRPS22, H2AC20, SF3B2, FLNB, ELAC2, PAF1, IRF2BPL, PSMD9, PSMA7, CPSF4, ATAD3B, MRPL13, PDCL3, PSMC1, SDHA, KIF4A, FAM3C, TMX1, NDUFS7, CSTF2, RPL5, HACD3, TSNAX, HLA-C, FKBP9, RPS12, CWC22, RPL19, PSMD5, H2BC11, ATP5PD, PNP, RPS8, VPS28, MYDGF, DBN1, UBE2L3, CPNE3, DENR, MAP2K1, GORASP2, FILIP1, CCT6A, RPL31, XPNPEP1, MAK16, PPAT, CHMP6, CCDC86, RPL23A, AKR1A1, ASAH1, PNN, SRSF7, IQGAP1, RRP1B, ATL3, CAPRIN1, RAVER1, KARS1, MAT2B, CALU, POLR1A, USP11, GRPEL1, CIAPIN1, NPM1, RPS21, UBE2C, ACO2, ACAT1, PPM1G, RPL37A, TOP2A, ATP5MG, PSMD13, DDX6, PTP4A1, CSNK2A2, RFC2, TMED10, ABCF3, PAICS, NDUFS8, GLOD4, MMUT, PNMA5, SF3B3, COA7, KHSRP, COPG1, ACADM, POLDIP3, DDAH1, NARS1, AIMP2, RPLP0, STX5, RBM24, HSPA5, PPT1, GSTM2, NDUFA8, NDUFS3, POLD1, LAS1L, IWS1, VPS35, COG2, TIGAR, SDHB, AP1B1, NONO, YWHAZ, CACYBP, LARP1, TKT, GSPT1, PPIC, ANXA5, EIF2AK2, SRP14, MRPS18B, DUSP12, SGTA, YWHAB, UBE2Z, ATP2B1, RPL9, BID, AKR7A2, GANAB, XPO1, CHLSN, SRM, H2BC1, PRDX4, ELP1, SEPHS1, NDUFV2, ABCF2, CNOT12, SAFB, CHTOP, MRPL46, PSMA3, PSMB5, CSE1L, IMMT, MPRIP, RAB10, WDR77, RAB6A, SART1, PA2G4, RPS4X, SSBP2, SSR4, HMGB2, ITGAV, CKAP4, UBXN1, SERBP1, MRPS28, SLC1A5, COPB2, ARPC5L, PSME1, PFN1, FYN, AAR2, TTLL12, EPS15, MTHFD2, RAB2A, RPS15A, STRN, SNX1, CAMK2D, MRPS9, GRSF1, QPRT, STRAP, IPO9, TPM4, RNPEP, ACSL4, PIGK, GLRX3, RBM6, RBM3, RAN, UFD1, H2BC12, CTNND1, RBM8A, CELF1, ATP5PB, RAB6B, CSNK2A1, SMARCA2, EMD, PLOD3, IGF2BP3, VDAC1, UBA2, RPS3, ITGB1, MRPL4, NSDHL, HEXA, MIA3, RABGAP1, CCT2, KRT5, NUP153, FUS, CNDP2, HEATR1, NDC80, PFDN2, PSMA4, VTA1, PDS5B, GSTO1, SF1, EIF2B3, ALDH18A1, SLC3A2, MPHOSPH10, CFL2, NUP133, CASP7, BRAT1, PRXL2A, HNRNPU, PDCD10, CYB5R1, ATP6V1A, UBXN7, EIF3G, ADD1, EEF2, TCERG1, TFAM, SLC25A24, FIP1L1, PSPC1, EIF3C, UTRN, MAP4, RPL11, CANX, DDOST, UBE2S, SEPTIN9, ACTC1, SEPTIN7, APOL2, MRPL45, KHDRBS1, POLR2A, PPP1R7, GAPVD1, ACOT7, TP53I3, U2SURP, LRRFIP1, PRIM2, SRRM2
Column: ppat.1013242.s005.xlsx-Table_S1-Unnamed_3

Paper: PMC12193706
